Source: Rummagene, which extracts columns of genes from supplementary tables. Genes are given as human symbols even where the study used another organism, and not in the table's order.

Genes (46): ANKRD12 ANP32B AP3B1 BIRC2 BOD1L1 CALCOCO2 CD3G CORO1A CYTIP DENND1C DERL2 DNTTIP2 EAF1 EAF2 EEF1B2 FMR1 GOLGB1 GTPBP4 HBA1 HBB HSP90AB1 HSPA5 IMPDH2 LRRFIP1 MTF1 NAP1L1 NFKBIA NRBP1 OS9 PSMC1 PSME3IP1 RILPL2 RPL12 RPL24 RPL5 RPL6 RPS27 RPS7 RRP12 S100A9 TMF1 TRIM2 WWP1 XPA ZNF394 ZNF410
Column: pone.0053535.s006.xlsx-TableS6-Unnamed_1
Caption: five bait proteins representing variants of dengue C, NS3, and NS5 (Table 1 and **Table S6**)  Dengue-human interactions found in this study. (XLSX)  Click here for additional data file

Genes (34): BSDC1 CCDC102A DBT DDX54 EEF1B2 EEF2 EIF3F ENPEP ETF1 FNTA GPATCH4 HSP90B1 LRPAP1 LTV1 MAX MFAP1 NARS1 NOAZFP NUBP1 PALS1 PSMC3 PSME3IP1 RPL23 RPLP0 RPS23 RRP12 SARS1 SDAD1 SF3A3 SIAH2 SMYD5 TRNAU1AP USH2A VCP
Column: pone.0053535.s001.xlsx-TableS1-Unnamed_16
Caption: In all we identified 102 interactions that were reproducible and specific by this definition (**Table S1**)  Dengue-mosquito interactions found in this study. (XLSX)  Click here for additional data file

Genes (21): AHCYL1 DDX54 EEF1B2 EIF3F ETF1 FNTA GPATCH4 HSP90B1 LTV1 MAX MFAP1 MYH7B MYO5C NARS1 RPL23 RPLP0 SARS1 SF3A3 SLC37A2 TRIM2 TRNAU1AP
Column: pone.0053535.s001.xlsx-TableS1-Unnamed_17

Genes (60): AKAP9 ANKRD50 APOB AZI2 BIRC2 BOD1L1 CALCOCO2 CALR CANX CD209 CGNL1 CLU COPS2 CYTIP DAXX DCUN1D4 DDX5 DYNLT1 EAF1 EAF2 EEF1B2 EID1 EIF4G2 ENO1 ERC1 FASN FMR1 GC GOLGB1 H2BC21 HBB HNRNPC HSP90AA1 HSP90AB1 HSPA5 KIF1B KPNB1 KRT8 MATR3 MYCBP2 NAP1L1 NFKBIA NRBP1 PSMC1 PSME3IP1 PTBP1 RILPL2 RPL24 RPL5 RRP12 SERPIND1 SIAH2 STAT2 STAT3 TRAF4 TRIM2 TSLIG1 UBE2I XPO1 ZNF394
Column: pone.0053535.s010.xlsx-TableS10-Unnamed_1
Caption: PPI and 65 dengue-human PPI that have multiple forms of supporting evidence (Figure 5; **Table S10**)  Dengue-host protein-protein interactions supported by multiple forms of evidence. (XLSX)  Click here for additional data file

Genes (18): ANKRD12 BIRC2 CALCOCO2 CD3E CD3G HBB HSP90AB1 HSPA5 IMPDH2 NAP1L1 NFKBIA OS9 PSMC1 RPL12 RPL5 TMF1 WWP1 ZNF410
Column: pone.0053535.s007.xlsx-TableS7-Unnamed_1
Caption: (19 out of 47) have been shown to interact with proteins from other viruses (**Table S7**)  Human proteins that interact with proteins from other viruses. (XLSX)  Click here for additional data file

Genes (20): ANKRD12 AP3B1 BIRC2 BOD1L1 CD3E CD3G DENND1C GTPBP4 HBA1 HBB NAP1L1 OS9 RPL5 RPL6 RPS27 RPS7 RRP12 S100A9 TMF1 ZNF394
Column: pone.0053535.s005.xlsx-TableS5-Unnamed_1
Caption: and found that all but two proteins were capable of interacting with both baits (**Table S5**)  Capsid domain analysis. (XLSX)  Click here for additional data file

Paper: PMC3543448
